Gene lists read by software from the paper's tables and supplementary files (Rummagene). Names were converted to human gene symbols, whatever the organism studied; row order is not kept.

Genes (8): CCL18 CD163 GAPDH MYF5 MYF6 MYOD1 PAX7 VEGFA
Column: ijms-26-12120.nxml-Table_1-Gene

Paper: PMC12733064
